Source: Rummagene, which extracts columns of genes from supplementary tables. Genes are given as human symbols even where the study used another organism, and not in the table's order.

Genes (1749): ABCA2, ABCC5, ABCC8, ABCF1, ABHD18, ABL2, ABT1, ACBD5, ACER2, ACTA2, ACTB, ACTG1, ACTR3, ACVR1B, ACVR1C, ACVR2B, ADAM12, ADAM9, ADAMTS12, ADAMTS5, ADAT1, ADCY9, ADGRL2, ADIPOR2, ADM, ADNP, ADPGK, ADRB2, ADRM1, AEN, AFF4, AGAP1, AGO1, AGO3, AGO4, AHNAK, AK2, AKAP8, AKIRIN1, AKR1A1, ALAS1, ALDH1L2, ALDOA, ALG3, ALG8, ALOX5, AMD1, AMOT, ANAPC13, ANKFY1, ANKHD1-EIF4EBP3, ANKMY2, ANKRA2, ANKRD12, ANKRD46, ANKRD49, ANKRD52, ANKRD9, ANKS1A, ANLN, ANO2, ANP32E, AP1B1, AP1M1, AP2A1, AP2S1, AP3M1, AP3S2, APAF1, APH1A, AREL1, ARF4, ARFGEF1, ARG2, ARHGAP1, ARHGAP18, ARHGAP23, ARHGAP28, ARHGDIA, ARHGEF12, ARHGEF2, ARHGEF40, ARHGEF7, ARID1A, ARID1B, ARID3A, ARID3B, ARID5B, ARIH1, ARIH2, ARK2C, ARK2N, ARL2BP, ARL5B, ARL8A, ARMC8, ARNT2, ARPC2, ARPP19, ASAP1, ASB13, ASCC3, ASH1L, ASPH, ASTE1, ATF2, ATF4, ATF6B, ATG16L1, ATG9A, ATP11C, ATP13A3, ATP2A2, ATP2B1, ATP2C1, ATP6V1B2, ATP6V1C1, ATP6V1G1, ATP7B, ATP8B1, ATP8B3, ATPAF1, ATXN1L, ATXN2L, ATXN7L3B, AURKA, AURKB, AVL9, B3GALNT1, B3GNT5, B4GALT3, B4GALT6, BACH1, BAHD1, BAZ1A, BAZ1B, BAZ2B, BBX, BCAP29, BCKDK, BCL2L11, BCL9, BCL9L, BCOR, BDKRB2, BDP1, BICC1, BIN3, BIRC2, BIRC3, BLM, BLOC1S1, BLOC1S4, BMP2, BMP5, BMPR2, BPTF, BRAF, BRD1, BRD10, BRD3, BRD4, BRMS1L, BRWD1, BRWD3, BTAF1, BTBD7, BTG2, BTG3, BTN2A1, BTRC, BZW2, C1GALT1, C1orf21, C1orf226, C3orf38, C6orf120, C6orf136, C8orf58, C9orf40, CALD1, CALM1, CALM3, CALU, CAMK2D, CAMSAP1, CAP2, CARF, CASP3, CASP6, CASP8AP2, CBL, CBLL1, CBX5, CCDC15, CCDC28B, CCDC50, CCDC51, CCDC71L, CCER2, CCL7, CCNA2, CCND1, CCND2, CCNE2, CCNF, CCNJ, CCNT2, CCR5, CCSER1, CCT8, CD164, CD200R1, CD46, CD74, CD80, CD83, CDC25A, CDC27, CDC34, CDCA4, CDCA8, CDH26, CDIN1, CDIP1, CDK12, CDK13, CDK2, CDK4, CDK6, CDKN1A, CDT1, CDV3, CELSR3, CEMIP2, CENPK, CEP120, CEP290, CEP44, CERCAM, CERS2, CFL2, CHAC1, CHD1, CHD5, CHD7, CHD9, CHKA, CHPF2, CHRND, CHST3, CHTF18, CHTF8, CHUK, CIAO2A, CKAP2L, CKAP4, CLASP1, CLCF1, CLDN12, CLDND1, CLIC4, CLN6, CLN8, CLNS1A, CLTC, CLUH, CMAS, CMKLR1, CNBP, CNIH1, CNKSR3, CNNM3, CNNM4, CNOT1, CNOT11, CNOT4, CNOT6, CNOT7, CNTRL, COA7, COIL, COL12A1, COL15A1, COL1A1, COL1A2, COL3A1, COL4A1, COL4A2, COL5A1, COPA, COPB2, COPG1, COPS6, COPS8, COQ10B, COQ9, COX14, COX8A, CPD, CPEB4, CPS1, CPSF7, CRAMP1, CREB3L1, CREB3L2, CREB5, CRK, CRKL, CRTAP, CRY2, CRYBG3, CS, CSDE1, CSNK2A1, CSRNP2, CTDP1, CTDSPL2, CTNNA1, CTPS1, CTPS2, CTSA, CTSC, CUL1, CUL2, CUX1, CXXC5, CYP2R1, CYTH1, DARS2, DBNDD1, DCAF15, DCP2, DCPH1, DCUN1D2, DDHD1, DDOST, DDX17, DDX3X, DDX6, DEDD, DENND5A, DENR, DHTKD1, DHX30, DHX33, DIABLO, DICER1, DIDO1, DIP2B, DIPK1B, DLAT, DLC1, DLGAP4, DMKN, DNA2, DNAAF9, DNAH1, DNAJA2, DNAJB11, DNAJC13, DNAJC27, DNASE1, DOCK7, DONSON, DORIP1, DPF2, DPH2, DPH3, DPYSL5, DRG2, DROSHA, DSEL, DSG2, DSP, DST, DUSP1, DUSP16, DUSP18, DUSP2, DUSP22, DUSP4, DUSP5, DUSP7, DYNC1H1, DYNC1LI2, DYRK2, DZIP1, E2F3, E2F4, E2F5, E2F6, ECE2, ECHDC1, EDEM3, EDN1, EEA1, EEF2, EFNA1, EFTUD2, EGLN2, EGLN3, EGR1, EHD4, EHMT1, EIF1, EIF1AD, EIF2A, EIF2AK1, EIF2AK4, EIF2S3, EIF3D, EIF3K, EIF4E2, EIF4EBP1, EIF4EBP2, EIF4ENIF1, EIF4G1, ELF4, ELK4, EMC1, EMC4, EML1, ENC1, ENO1, ENTREP3, EP400, EPB41, EPB41L4A, EPC1, EPG5, EPHA4, EPHA7, ERC1, ERCC6, ERGIC2, ERLIN1, ERO1A, ESPL1, ESRP1, ETS1, ETV3, EXD3, EXOC4, FAM120A, FAM13A, FAM217B, FAM222B, FAM43A, FANCM, FAR1, FARP2, FAS, FAT1, FAT3, FBL, FBN1, FBXL14, FBXL16, FBXL19, FBXL5, FBXL6, FBXO11, FBXO22, FBXO3, FBXO32, FBXO33, FBXO45, FBXO6, FBXO8, FBXW2, FBXW5, FCHO2, FGD6, FGFR1, FHDC1, FHIP1A, FHIP2A, FIGN, FKBP1A, FKTN, FLCN, FLII, FLNA, FMC1-LUC7L2, FN1, FNBP4, FNDC3A, FNDC3B, FNIP2, FOSL1, FOXA1, FOXF2, FOXK1, FOXM1, FOXO1, FOXP1, FOXP2, FOXRED1, FRS2, FSTL1, FUCA1, FYRD1, FZD2, FZD3, G3BP1, G6PD, GALNT1, GALNT2, GAN, GAREM1, GARRE1, GATA6, GATAD2A, GATM, GBF1, GCNT2, GDE1, GDF11, GDI1, GEMIN4, GFOD2, GGA3, GIGYF1, GINS4, GIPC1, GIT2, GJC1, GLB1, GLI2, GLMN, GLRX3, GLRX5, GLS, GMFB, GMNN, GNA13, GNB1, GNG5, GNS, GOLGA3, GOLGA4, GOLT1B, GORASP2, GPATCH8, GPD2, GPHN, GPN2, GPR137C, GPR157, GPR45, GPR63, GPR75-ASB3, GPR85, GPRC5A, GPRIN3, GPS1, GPSM2, GRAMD1A, GREB1L, GRK2, GRK6, GRPEL1, GRPEL2, GSPT1, GSTO1, GTF2B, GTF3C2, GTPBP4, GXYLT1, H1-10, H2AX, H2AZ2, H2BC13, HACD2, HAND1, HAPSTR1, HBP1, HCFC2, HCN2, HDAC2, HDX, HEATR3, HECTD1, HELLS, HERC1, HIC2, HIF1AN, HIPK2, HIPK3, HIVEP2, HLA-DPA1, HMGA2, HMGCS1, HMGXB3, HMGXB4, HNRNPF, HNRNPL, HNRNPM, HNRNPU, HNRNPUL1, HOMER2, HOOK1, HOXA1, HOXA9, HOXB6, HOXC5, HOXC6, HOXC8, HOXD10, HOXD11, HPS3, HS6ST3, HSBP1L1, HSP90B1, HSPA14, HSPA8, HSPG2, HSPH1, HUWE1, IARS1, ICMT, ICOSLG, IDE, IDH2, IFI44L, IFITM10, IFNLR1, IFT122, IFT56, IGDCC3, IGDCC4, IGF1R, IGF2, IGF2BP1, IGF2BP2, IGF2BP3, IGSF3, IKZF2, IL13, IL6R, ILRUN, IMMT, IMP4, INF2, INIP, INO80D, INPP5A, INPP5F, INPPL1, INSR, INTS6L, INTU, IPO4, IRF3, IRF4, IRGQ, IRS2, IST1, ITGAV, ITPR2, ITPRID2, ITSN2, JADE3, JAGN1, JAK1, JAM3, JMJD4, JMY, JPH3, KANK3, KARS1, KAT2A, KAT5, KATNAL1, KAZN, KBTBD2, KCNC4, KCNH2, KCNJ2, KCNN4, KCTD3, KCTD5, KDELR1, KDM2B, KDM3B, KDM5B, KDM5C, KDM6A, KDM6B, KHSRP, KIAA1549, KIAA1671, KIF2A, KIF5C, KIFAP3, KLF10, KLF11, KLHDC8B, KLHL1, KLHL12, KLHL24, KLHL42, KMT2B, KMT2D, KMT2E, KMT5B, KMT5C, KPNA2, KPNA5, KPNA6, KREMEN1, LAMC1, LAMC3, LANCL1, LARP1, LASP1, LATS1, LBR, LCLAT1, LCOR, LDB1, LDB2, LEMD3, LEPROT, LEPROTL1, LGR4, LHFPL6, LHX1, LIMD1, LIN28B, LIN54, LIN7C, LIPH, LIPT2, LLGL1, LMBR1L, LMNA, LMNB1, LMX1B, LNPK, LONP2, LPAR1, LPGAT1, LPIN1, LRBA, LRCH2, LRCH4, LRGUK, LRIG2, LRIG3, LRP1, LRRC20, LRRC41, LRRC42, LRRC47, LRRC59, LRRC8A, LRRC8D, LTAP1, LUC7L, LUC7L2, LYL1, LYPD3, LYPLA2, LZTS3, MACC1, MACF1, MACIR, MACROH2A2, MAD2L1, MAGEB1, MAGI2, MAML3, MANEAL, MAP1A, MAP1B, MAP2K4, MAP3K1, MAP3K2, MAP3K7, MAP4K3, MAPK1, MAPK6, MAPK8, MAPKAP1, MAPRE3, MARCKS, MARCKSL1, MARK2, MARK3, MARS2, MAST1, MAST4, MATN2, MAVS, MAZ, MBD4, MBNL2, MBOAT2, MBTPS2, MCAT, MCM3, MCM3AP, MCM6, MCRIP2, MDM2, MDM4, MEAF6, MEAK7, MED12, MED13, MED13L, MED14, MED19, MED21, MED28, MED6, MED8, MEF2D, MELTF, MEN1, MET, MFHAS1, MFSD12, MGA, MGAT4A, MGAT5, MIB1, MICAL2, MICU1, MID1, MIEF1, MKI67, MKLN1, MLEC, MLH1, MLLT10, MLXIP, MMACHC, MMADHC, MMS22L, MOB1A, MOB3A, MOCS3, MON1B, MON2, MPHOSPH6, MPZL3, MRGBP, MRPL17, MRPL9, MRPS2, MRPS9, MSANTD2, MSH6, MSL2, MTCL1, MTCL2, MTDH, MTF2, MTMR12, MTMR14, MTMR6, MTMR9, MTPN, MTR, MTRF1, MTUS1, MTUS2, MTX3, MUC16, MVK, MYC, MYCBP, MYCBP2, MYCN, MYH15, MYH9, MYLK3, MYO1E, MYO5A, MYO5B, MYO9A, MYO9B, MYOF, NAA20, NAA30, NADK, NAP1L1, NARF, NBEAL2, NBPF1, NCAPD2, NCKAP5L, NCOA3, NCOA6, NCOR1, NCOR2, NDC1, NDOR1, NDRG3, NDST2, NDUFA3, NDUFV3, NECAB3, NEDD4L, NEK7, NEK9, NEMP1, NEURL1, NFAT5, NFATC3, NFE2L1, NGRN, NHERF1, NHLRC3, NHSL3, NIBAN2, NIPA1, NIPA2, NLK, NME4, NME6, NMNAT1, NMT1, NNT, NOC3L, NOL4L, NOLC1, NOP10, NPAT, NPLOC4, NR2C2, NR2F2, NR4A1, NR4A2, NR6A1, NRARP, NRAS, NRBF2, NRBP1, NRP1, NSD3, NSRP1, NT5C2, NTPCR, NUAK1, NUFIP2, NUP153, NUP155, NUP160, NUP214, NUP43, NUP58, NUP62, NUP98, NWD1, NXF1, OGT, OMA1, ONECUT2, OR2AG1, ORC2, ORMDL2, OS9, OSBPL10, OSGEPL1, OTUD7B, OXA1L, OXSR1, P2RX4, P2RX5, P4HA2, PAAF1, PABIR1, PACS1, PAFAH1B1, PAG1, PAGR1, PALD1, PAN3, PANK2, PAPOLA, PAPPA, PARD3, PARP1, PARS2, PATL1, PAX3, PAXX, PBRM1, PBX1, PBX2, PBX3, PCDH18, PCDHAC2, PCGF3, PCM1, PCNX2, PCNX4, PCSK6, PCTP, PDCD4, PDE12, PDE4DIP, PDE7A, PDGFB, PDHX, PDPR, PDS5A, PDZD2, PEDS1-UBE2V1, PEG10, PEX1, PEX11B, PEX13, PEX19, PFKFB2, PFKFB3, PFKL, PFN1, PGM2L1, PGS1, PHACTR4, PHB2, PHF10, PHF19, PHF21A, PHF8, PHKA1, PHLDA3, PHLDB2, PHLPP1, PI4KB, PIAS1, PICALM, PIEZO2, PIGC, PIGM, PIGT, PIGW, PIK3C2A, PIK3C2B, PIK3IP1, PIP4K2C, PITPNM3, PKD1, PKN2, PLAG1, PLAGL1, PLAGL2, PLBD2, PLCB3, PLCB4, PLCG1, PLCXD1, PLD3, PLEC, PLEKHA1, PLEKHA8, PLEKHM2, PLEKHO1, PLK2, PLOD2, PLXNA1, PLXNC1, PLXND1, PM20D2, PMAIP1, PMP22, PMPCB, PNKD, PNMA2, PNPO, POC1B-GALNT4, PODXL2, POFUT4, POGK, POLL, POLQ, POLR2A, POLR2D, POLR2G, POLR3A, POLR3D, POM121, POM121C, POMT2, PON2, POPDC1, POSTN, POU2F1, PPIF, PPP1CA, PPP1R12A, PPP1R15B, PPP1R3D, PPP2CA, PPP2CB, PPP2R5A, PPP2R5D, PPP4C, PRDM1, PRDM2, PRDM4, PRDM5, PRDX6, PREB, PREP, PREX1, PRKAA1, PRKAB2, PRKAG1, PRKAR2A, PRKCSH, PRKD2, PRLR, PRMT2IP, PROSER1, PROSER3, PRPF31, PRPF38B, PRPF8, PRR14L, PRR3, PRRC2A, PRRC2B, PRRC2C, PRTG, PSAT1, PSMA2, PSMA4, PSMB2, PSMB3, PSMD11, PSMD12, PTCHD1, PTGES2, PTGES3, PTGS2, PTK2, PTP4A1, PTPN14, PTPN4, PTPN6, PTPRJ, PTPRU, PUM2, PURA, PUS1, PVR, PWWP2A, PXDN, PXT1, PYGO1, PYGO2, QSER1, RAB11A, RAB11FIP2, RAB3GAP2, RAB3IP, RAB40C, RAB4A, RABEP1, RAC1, RAD54B, RAD54L, RAD54L2, RAE1, RALGAPA2, RALY, RANBP2, RAP1GDS1, RAP2C, RAPGEF2, RARG, RASSF8, RB1, RBBP5, RBBP9, RBL2, RBM10, RBM11, RBM19, RBM28, RBM4B, RBMS1, RBMS2, RBMX, RBPJ, RBPMS, RBSN, RC3H2, RCSD1, RDX, REST, REV3L, REXO1, RFC5, RFK, RFTN1, RFWD3, RFX7, RGL2, RGS16, RGS17, RGS3, RHNO1, RHOB, RHOBTB3, RHOF, RHOV, RIC1, RICTOR, RIIAD1, RIMKLA, RIMOC1, RIOK3, RIOX1, RIPK2, RLF, RLIG1, RNASEH2B, RNF111, RNF152, RNF167, RNF217, RNF25, RNF41, RNF43, RNF44, RNF6, RNFT1, RNGTT, RNMT, RO60, ROGDI, RPAP1, RPF1, RPL22L1, RPLP1, RPN2, RPRD2, RPS29, RPS4X, RPS6KA3, RPS6KA5, RPS6KB2, RPUSD3, RRAGA, RRM1, RRM2, RSBN1L, RSPRY1, RTKN, RTL10, RTRAF, RTTN, RUFY3, S100PBP, S1PR1, SACS, SALL3, SALL4, SAMD10, SAMD4B, SAMD5, SAP18, SARAF, SARS2, SBF1, SBK1, SBNO1, SCAF1, SCAF4, SCAMP3, SCD, SCYL1, SEC14L1, SEC16A, SEC24A, SEC24C, SEC63, SECISBP2, SECISBP2L, SEL1L, SEMA4C, SENP5, SERINC3, SERINC5, SERP1, SERPINA3, SERPINH1, SERTAD2, SESN1, SESN2, SESTD1, SETD1A, SETD1B, SF3B1, SF3B2, SF3B4, SF3B5, SFSWAP, SH3TC1, SHKBP1, SHLD2, SHLD3, SHMT2, SHOC2, SIGMAR1, SIK1, SIKE1, SIM2, SIMC1, SIN3A, SIRAL2, SKI, SKIL, SKP2, SLC10A7, SLC11A2, SLC12A7, SLC15A4, SLC16A10, SLC16A14, SLC16A3, SLC16A9, SLC19A2, SLC1A4, SLC25A10, SLC25A13, SLC25A25, SLC25A3, SLC25A39, SLC27A4, SLC29A1, SLC2A1, SLC30A3, SLC30A7, SLC31A1, SLC35D2, SLC35E3, SLC35F6, SLC37A4, SLC38A2, SLC38A7, SLC41A2, SLC43A3, SLC4A5, SLC4A7, SLC52A3, SLC5A6, SLC61A1, SLC66A1, SLC6A8, SLC6A9, SLC71A1, SLC7A6, SLC9A6, SLCO5A1, SMAD5, SMAD7, SMAGP, SMAP1, SMARCAD1, SMARCB1, SMARCC1, SMARCD1, SMC1A, SMC4, SMCR8, SMG1, SMG9, SMIM13, SMIM15, SMIM3, SMUG1, SNAP23, SNRNP200, SNRPA, SNRPC, SNU13, SNX16, SNX24, SNX25, SNX30, SOBP, SOCS1, SOCS3, SOCS7, SOD2, SON, SOX5, SP1, SP2, SP3, SP4, SPATA2, SPCS3, SPECC1, SPINDOC, SPINT1, SPOUT1, SPRYD4, SPTBN2, SPTY2D1, SRCAP, SREK1, SRGN, SRRD, SRSF1, SRSF10, SSH2, SSX2IP, ST3GAL2, ST3GAL6, STAMBP, STARD13, STARD4, STAT3, STC2, STIM2, STING1, STK24, STK4, STK40, STOX2, STX3, SUB1, SUCO, SUPT4H1, SURF4, SUV39H2, SYNCRIP, SYNE1, SYNJ2, SYNM, SYT16, SYT7, SZT2, TAB2, TAB3, TAF5L, TAFA2, TALDO1, TAOK1, TAP1, TAPBP, TASOR, TBC1D12, TBC1D25, TBC1D9, TBK1, TBPL1, TCF20, TCF7L2, TDP1, TEAD1, TENM3, TENT2, TEPSIN, TERF2, TET2, TET3, TEX2, TFAP2A, TFIP11, TFRC, TGFBR1, TGFBR2, TGFBR3, TGIF1, TGOLN2, THAP2, THBS1, THEM6, THG1L, THOC5, THRA, TIA1, TK1, TLCD1, TLE1, TLN1, TLR4, TM7SF2, TMBIM6, TMED4, TMED5, TMEM101, TMEM106A, TMEM132B, TMEM138, TMEM167A, TMEM185B, TMEM201, TMEM229B, TMEM243, TMEM267, TMEM38A, TMEM60, TMEM63A, TMPO, TMPPE, TMPRSS2, TMTC3, TNFAIP1, TNFRSF11A, TNFSF10, TNFSF9, TNKS2, TNPO3, TNRC6A, TNRC6B, TNS3, TOMM20, TOP2A, TOR1A, TOR1AIP2, TP53, TP53BP1, TP53INP1, TPP2, TPR, TPT1, TRAK1, TRAPPC1, TRIB1, TRIB3, TRIM25, TRIM27, TRIM28, TRIM32, TRIM41, TRIM65, TRIM71, TRIO, TRMT112, TRMT1L, TRRAP, TSC1, TSC22D1, TSC22D2, TSC22D3, TSC22D4, TSEN34, TSPAN14, TSPAN3, TSPYL1, TSPYL4, TSR1, TSSC4, TTC17, TTI1, TTLL11, TTLL4, TTLL9, TUBG1, TUBGCP3, TUSC2, TXNDC11, TYK2, U2SURP, UAP1, UBAP2, UBASH3B, UBE2D3, UBE2G2, UBE2I, UBE2J1, UBE2K, UBE2W, UBE3B, UBE4B, UBIAD1, UBN2, UBOX5, UBQLN1, UBR1, UBR2, UBXN8, UHMK1, ULK3, UNC5B, UNG, UQCR10, UQCRH, URB1, URM1, USO1, USP1, USP10, USP12, USP21, USP22, USP24, USP32, USP42, USP47, USP9X, USPL1, UTP11, UTP14A, UTP25, UTRN, UTY, VAMP3, VAPA, VAV2, VAV3, VCAN, VCF1, VCPIP1, VEZF1, VEZT, VGLL3, VPS13C, VPS25, VPS33A, VPS36, VPS37B, VPS4A, VPS53, VPS54, VRK1, WAC, WASF2, WASL, WBP11, WDR11, WDR24, WDR37, WDR41, WDR48, WDR6, WDR73, WDR81, WEE1, WIPI1, WNT9A, WSB1, XK, XKR7, XPNPEP1, XPO1, XPO6, XPO7, XPOT, XPR1, XRCC1, XYLT2, YAP1, YIPF1, YIPF5, YLPM1, YME1L1, YOD1, YTHDC2, YTHDF1, YTHDF3, YWHAE, YWHAG, YWHAZ, YY1, ZBED4, ZBTB10, ZBTB26, ZBTB32, ZBTB34, ZBTB37, ZBTB39, ZBTB41, ZBTB44, ZBTB5, ZBTB7B, ZC3HAV1, ZCCHC2, ZCCHC3, ZCCHC9, ZDHHC12, ZDHHC18, ZDHHC23, ZDHHC3, ZDHHC6, ZFHX2, ZFHX3, ZFHX4, ZFP36, ZFP36L1, ZFP92, ZFR, ZFYVE26, ZHX1-C8orf76, ZMYND8, ZNF107, ZNF12, ZNF121, ZNF141, ZNF142, ZNF146, ZNF17, ZNF195, ZNF200, ZNF217, ZNF25, ZNF256, ZNF260, ZNF264, ZNF267, ZNF280B, ZNF281, ZNF33A, ZNF343, ZNF385A, ZNF414, ZNF449, ZNF451, ZNF473, ZNF510, ZNF512B, ZNF516, ZNF532, ZNF551, ZNF566, ZNF567, ZNF57, ZNF585A, ZNF585B, ZNF587, ZNF589, ZNF621, ZNF622, ZNF644, ZNF678, ZNF689, ZNF691, ZNF695, ZNF710, ZNF768, ZNF792, ZNF805, ZNF852, ZNRF3, ZSCAN22, ZSCAN9, ZSWIM6, ZSWIM8
Column: oncotarget-08-96154-s004.xls-Targets-HG-IEN_vs_LG-IEN-Unnamed_19; oncotarget-08-96154-s004.xls-Targets-HG-IEN_vs_NM-Unnamed_21
Caption: were related to ‘microRNAs in cancer’, ‘proteoglycans in cancer’, ‘hepatitis B’ and ‘cell cycle’ (**Supplementary Table 4**)

Genes (996): ABCB10, ABHD3, ABHD4, ABI2, ABL1, ABRAXAS2, ACIN1, ACSL3, ACSL4, ACTR3, ACVR2B, ADAMTS1, ADGRL1, ADIPOR2, AEBP2, AFF4, AGFG1, AGO1, AGO3, AGO4, AGPAT3, AGPAT5, AGTPBP1, AHCYL1, AHR, AKAP11, AKAP7, AKAP9, ALMS1, AMMECR1, AMOT, ANK2, ANKRD1, ANKRD26, ANKRD34A, ANKRD36C, ANKRD46, ANKRD50, ANP32B, ANXA7, AP2A1, AP2B1, AP5M1, APEX1, APH1B, APPL2, AQP11, ARF6, ARHGAP11A, ARHGAP11B, ARHGDIA, ARID5B, ARL2BP, ARLN, ARMC8, ARPC1A, ARPP19, ASAP2, ASPM, ATG7, ATP10D, ATP1B1, ATP23, ATP2B1, ATP5PB, ATRX, ATXN3, AXL, AZI2, B3GALNT1, B3GNT7, BAK1, BATF2, BAZ1A, BAZ2B, BBS10, BCAS1, BCL10, BCL2, BCL2L11, BCL7A, BDH2, BIRC3, BIRC6, BKGD, BMAL2, BMP2K, BMPR2, BOD1L1, BPTF, BRAP, BSN, BTBD7, BZW1, C11orf58, C1GALT1, C1QBP, C5orf22, CAB39, CACNA1G, CALM3, CALU, CAMSAP2, CAMTA1, CAND1, CAPN8, CARD8, CARNMT1, CASP3, CBFA2T3, CBX4, CBX5, CBX6, CCDC12, CCDC152, CCDC158, CCDC32, CCDC43, CCDC59, CCDC71L, CCDC88A, CCDC88B, CCDC88C, CCN2, CCNA2, CCND2, CCNI, CCSAP, CDC123, CDC42, CDCA7L, CDH10, CDIN1, CDKN1A, CDKN2B, CDR2, CDV3, CEBPZ, CELF2, CENPF, CENPQ, CEP128, CEP19, CEP350, CEP44, CEP57L1, CEP70, CFL2, CGGBP1, CHAMP1, CHD1, CHD4, CHD6, CHD8, CHGB, CHIC1, CHPF, CHPT1, CHSY1, CHTOP, CIAO2A, CIP2A, CKAP2, CLCN3, CLDN1, CLDND1, CLTC, CMAS, CMTM4, CNBP, CNIH4, CNN3, CNOT6, COG2, COIL, COL12A1, COL6A5, CORO1C, COX20, COX7A2L, CPM, CPOX, CRABP2, CRCP, CREB3, CRIM1, CRLF1, CRLF3, CSDE1, CSTF2, CTDSP2, CTNNA1, CTSC, CUL2, CUL5, CXADR, CYB5B, CYP20A1, CYP2U1, DACT1, DAZAP2, DCAF7, DCP2, DCTN5, DCUN1D4, DDX1, DDX21, DDX5, DDX6, DEPDC1B, DERL1, DESI1, DGKD, DGLUCY, DHX33, DHX38, DHX8, DICER1, DIDO1, DIP2C, DISP2, DLC1, DLG4, DMXL2, DNAAF11, DNAH11, DNAJA2, DNAJB1, DNAJC10, DNAJC2, DNAJC8, DNMT3B, DOCK7, DOCK9, DOK7, DPY19L1, DPYSL3, DR1, DRC4, DTX4, DUSP6, DUT, DYNLL2, EBAG9, EBPL, ECHDC1, EEA1, EFCAB14, EFNB2, EFTUD2, EGR3, EHMT1, EIF1, EIF2AK2, EIF2S1, EIF2S3B, EIF3A, EIF3M, EIF4EBP2, EIF4G1, EIF4G3, ELAVL1, ELAVL4, ELL2, EMC2, EMC3, EMP1, ENAH, ENOPH1, ENSA, EPB41, EPHA4, EPHB4, ERBB2, ERC1, ERP29, ERP44, ESPNL, ETV6, EXO1, EXOC6, EXT1, F3, FAH, FAM193A, FAM3C, FAM89A, FBXO8, FBXW2, FEM1B, FGFR3, FHOD3, FIGNL1, FIP1L1, FIS1, FKBP10, FKBP1A, FKBP1B, FLNB, FNBP1L, FOLR1, FOSL2, FOXA1, FOXJ3, FOXO3, FSTL3, FUT8, FYTTD1, FZD4, FZD8, GABBR1, GADD45A, GALM, GAN, GATA6, GATAD1, GATAD2B, GCC2, GDAP1, GDE1, GFM2, GGNBP2, GKAP1, GLIPR1, GLS, GMFB, GOLGA1, GOLGA4, GON4L, GPATCH2, GPBP1L1, GPR157, GREB1, GRPEL2, GSC, GTF2H1, GTF2I, GTPBP10, GTPBP4, H1-4, H4C3, HAT1, HECTD1, HELB, HELLS, HELQ, HERPUD1, HEY1, HEY2, HIF1A, HK2, HMGCR, HMGCS1, HNRNPA0, HNRNPA2B1, HNRNPDL, HNRNPR, HNRNPUL2, HOMER2, HOXA13, HOXA3, HOXA9, HOXB13, HOXB6, HSP90AA1, HSP90AB1, HSPA4, HSPA8, HSPH1, HYCC2, IDNK, IDS, IFI6, IFIT1, IFT46, IFT80, IGF1R, IGFBP3, IL17RA, IL1RAP, ILF2, INPP5F, INSIG1, INSIG2, INSM1, IP6K2, IPO7, IPO9, IQCE, IQGAP1, IRS1, ITGB1, ITIH4, ITSN2, JAG1, JAK1, JAK2, JAZF1, JMJD6, JPT1, JUN, KCNE3, KCNH7, KCNIP4, KCNJ3, KCNN4, KCNQ2, KCTD10, KDM5B, KDSR, KHK, KIAA0040, KIAA0232, KIAA0513, KIAA1191, KIF1B, KIF5B, KLF10, KLF5, KLHDC8B, KLHL28, KLHL7, KLK10, KMT2C, KMT2D, KMT5A, KNL1, KPNA4, KRT8, KTN1, LARP4B, LDHB, LEPROTL1, LGALS8, LHFPL2, LIG3, LIMCH1, LIMD2, LIMK2, LIN7C, LITAF, LMAN1, LMAN2, LMBR1, LMNB1, LMNB2, LMO4, LPAR4, LPCAT1, LRAT, LRIG1, LRRC1, LSM12, LTA4H, LUC7L3, LYPD5, MACF1, MAL2, MAP1A, MAP1B, MAP2K4, MAP3K1, MAP3K2, MAP3K8, MAPK1IP1L, MAPKAP1, MAT2B, MBD2, MCL1, MDM2, MED13, MED8, METTL2A, METTL2B, MINDY2, MKRN1, MKRN2, MLEC, MLLT10, MNS1, MOB1B, MORF4L2, MOSPD3, MR1, MRE11, MREG, MRPL42, MRPL52, MRTFB, MSL2, MT1X, MTDH, MTF1, MTHFD2, MTMR12, MTMR4, MTMR9, MTPN, MTR, MTRR, MXI1, MYB, MYBL1, MYC, MYH10, MYNN, MYO1B, MYO5B, MYT1L, NACA, NAGPA, NAT10, NCAM1, NCOA2, NCOA4, NCOA6, NCOA7, NCOR1, NDST1, NELFCD, NETO2, NFIA, NFIC, NFIL3, NIF3L1, NIN, NIPAL3, NIPBL, NIPSNAP2, NKX6-1, NLE1, NLRP2, NME4, NOLC1, NONO, NPDC1, NPHP1, NPPB, NQO1, NR2F2, NRBP1, NSD3, NSFL1C, NT5C2, NUCKS1, NUCLEOLIN, NUDT21, NUFIP2, NUMB, NUP153, NUP58, NUP93, NUS1, NXT2, ODF2, OGA, OGFOD1, OPA1, OSBPL8, OSTC, OTULIN, OTX1, OXNAD1, P4HA1, PA2G4, PABPC1, PAFAH1B1, PAFAH2, PAICS, PALS1, PANK3, PAQR3, PAQR8, PARD3, PARD6B, PARP1, PBXIP1, PCDH10, PCDHB9, PCGF5, PCLO, PCM1, PCNP, PDE11A, PDGFC, PDGFRA, PDK1, PDZD2, PEBP1, PEDS1, PEDS1-UBE2V1, PELI1, PEX11B, PEX13, PGM2, PHAX, PHF14, PHF20L1, PHF3, PHLDA1, PHLDB2, PHTF2, PIGB, PIK3IP1, PIP4P2, PITPNA, PLAG1, PLCE1, PLEKHA3, PLK2, PLOD2, PMPCB, PNISR, PNLIPRP2, PNMA8A, POC1B, POC1B-GALNT4, POLR2A, POLR3G, PPARA, PPCS, PPIF, PPP1R10, PPP1R2, PPP2R3C, PPP4R3B, PPTC7, PRDX1, PRDX3, PREPL, PRKAA2, PRKCA, PRKDC, PRKX, PRLR, PROCR, PROSER1, PRPF3, PRPF4, PRPF8, PRR11, PRRC2C, PRRT3, PSAP, PSIP1, PSMA6, PSME4, PSMF1, PTGES3, PTP4A2, PTPMT1, PTPN1, PTPN12, PTPN4, PTPRF, PUDP, PUM1, PURA, QKI, RAB10, RAB14, RAB22A, RAB28, RAB3B, RAB3D, RAB3IP, RAB6A, RAB6C, RAE1, RAF1, RAN, RAP2C, RAPGEF1, RARS1, RASD1, RASSF8, RB1CC1, RBBP6, RBBP8, RBM12, RBPJ, RCN2, RCOR1, RDH11, REEP3, REL, REPS1, RESF1, REST, RFX7, RHOA, RHOQ, RIDA, RIMKLB, RIMS3, RIT1, RLF, RLIG1, RMDN3, RNF6, RNMT, RNPEPL1, RO60, RPA1, RPGR, RPGRIP1L, RPL32, RPL35A, RPN1, RPN2, RPS6, RPUSD4, RRAGB, RRAGC, RRP36, RSBN1L, RTF1, RTN2, S100PBP, SACK1D, SAMD11, SAMD4A, SAMD9, SCLY, SDC1, SEC11C, SEC16A, SEC23A, SEC24C, SECISBP2, SEMA3C, SENP1, SERINC3, SERINC5, SERP1, SERPINE2, SERTAD2, SESN1, SESN3, SET, SETD2, SETD7, SETX, SFPQ, SFT2D2, SFXN1, SGMS2, SGO2, SH3BGRL3, SH3BP4, SH3D19, SHANK2, SHLD2, SHOC2, SHROOM3, SIN3A, SIPA1L3, SKA2, SKI, SKIL, SKOR1, SLC24A3, SLC25A15, SLC25A27, SLC25A36, SLC25A42, SLC30A5, SLC35A3, SLC35B4, SLC35F5, SLC39A11, SLC44A2, SLC4A1AP, SLC6A6, SLC7A2, SLC7A6, SLFN5, SLK, SMAP1, SMARCD1, SMC1A, SMG7, SMURF1, SNAPC1, SNPH, SNRPA1, SNX25, SNX29, SOD2, SOX12, SOX4, SP110, SP3, SPAG16, SPAG9, SPART, SPEN, SPOP, SPPL3, SPRED1, SPTBN1, SPTLC2, SRF, SRGAP1, SRL, SRRM2, SRSF1, SRSF2, SRSF6, SSR1, STAP2, STARD7, STAU1, STK35, STK38L, STPG1, STRBP, STX2, STX3, STX6, SUB1, SUPT6H, SUZ12, SYNCRIP, SYNE2, SYT15, SYT4, SYTL2, TAF3, TANC2, TAOK1, TASOR2, TBC1D20, TBC1D5, TBC1D9, TBCE, TBX19, TCF12, TENT2, TET2, TFRC, TGFB2, TGM2, TGS1, THEM6, THRA, TIMM17A, TIMM8A, TMED4, TMED5, TMED8, TMEM106B, TMEM131, TMEM145, TMEM150C, TMEM170A, TMEM178B, TMEM25, TMEM64, TMEM74B, TMF1, TMTC4, TMX1, TMX3, TNFSF13, TNNI3, TNPO1, TNPO3, TNRC6A, TNRC6B, TNS3, TOB2, TOMM20, TOP2A, TOR1AIP2, TPR, TPRG1L, TPRKB, TRAPPC6B, TRIB1, TRIM37, TRIP11, TRIP12, TRMT10A, TRPS1, TRRAP, TSC22D2, TSLIG3A, TSNAX, TTC1, TTC3, TTC7B, TTN, TXNIP, TYMS, UBAP2L, UBE2B, UBE3A, UBLCP1, UBR3, UCHL3, UGCG, UGP2, UHMK1, UNC13B, USP1, USP10, USP16, USP24, USP31, USP46, USP6NL, USP7, USP8, USP9X, UXS1, VANGL1, VASH2, VASN, VEZT, VGLL4, VIM, VLDLR, VPS13A, VPS13D, VPS35, VPS37D, VPS50, VSIG10, WAC, WASF2, WBP1, WBP1L, WDFY1, WDR1, WDR20, WDR26, WDR3, WDR43, WDR89, WNK1, WTAP, WWC1, WWC2, XPR1, XRN1, YAP1, YBX1, YLPM1, YOD1, YPEL2, YTHDC1, YWHAB, YWHAG, YWHAZ, YY1AP1, ZBED1, ZBED6, ZBTB40, ZBTB41, ZBTB7A, ZBTB8A, ZC3HAV1, ZCCHC7, ZDHHC11, ZDHHC21, ZFHX2, ZFHX3, ZFP1, ZFP36L2, ZFP82, ZFP91, ZFR, ZFYVE26, ZKSCAN1, ZMIZ2, ZMYND11, ZNF106, ZNF121, ZNF33A, ZNF404, ZNF451, ZNF540, ZNF571, ZNF609, ZNF611, ZNF614, ZNF644, ZNF704, ZNF711, ZNF785, ZNFX1, ZNG1A, ZNG1B, ZNG1F, ZNRF3
Column: oncotarget-08-96154-s004.xls-Targets-HG-IEN_vs_LG-IEN-Unnamed_20
Caption: were related to ‘microRNAs in cancer’, ‘proteoglycans in cancer’, ‘hepatitis B’ and ‘cell cycle’ (**Supplementary Table 4**)

Paper: PMC5707088 (part 9 of 17)
